Gene lists read by software from the paper's tables and supplementary files (Rummagene). Names were converted to human gene symbols, whatever the organism studied; row order is not kept.

Genes (62): CDKN2C YWHAE CDKN1C RB1 CCNH ORC4 CCNE1 GADD45B RBX1 CDKN2B TGFB2 SMAD4 CCND1 MCM7 GADD45A CDC27 ORC3 CDC16 CHEK2 TGFB1 CDK2 CREBBP CDC25B YWHAB YWHAQ CCNA1 RBL2 SMAD3 PCNA PTTG1 E2F1 YWHAG HDAC2 ATM CDK4 ANAPC4 CDC25A CDC20 CDC23 BUB1B CCNB1 CDKN1B CHEK1 CDKN1A YWHAZ GSK3B MAD2L2 TGFB3 MCM4 MCM6 GADD45G WEE1 ORC6 ORC1 CDK6 YWHAH PLK1 BUB3 CDK7 ABL1 ANAPC2 SMAD2
Column: 1471-2369-11-23-S1.DOC-0-Gene
Caption: the focal adhesion pathway (p-value: 0,027), the Wnt pathway (p-value: 0,048), glutathione metabolism (p-value: 0,02**1**)  Additional file 1List of selected gene categories and results obtained of the genome-wide expression analysis of whole kidney homogenates from 0, 6 and 24 day old transgenic rats PKD2 (1-703) (Mut) compared to whole kidneys isolated from SD rats (SD). The tables S1-S9 (Additional file 1) contain list of differentially expressed genes and the results obtained after statistical evaluation of the genome-wide expression analysis of whole kidney homogenates from 0, 6 and 24 day old transgenic rats PKD2 (1-703) (Mut) compared to whole kidneys isolated from SD rats (SD). Data were considered significant if the negative log of the p-value of Mut/SD was greater than 5.83. '*' denotes statistical significance after Bonferroni correction. The tables depict the following: Table S1- List of the cell-cycle genes. Table S2- List of the renin angiotensin system genes. Table S3- List of the focal adhesion pathway genes. Table S4- List of the Wnt signaling pathway genes. Table S5- List of the glutathione metabolism pathway genes. Table S6- List of the basal transcription factors genes. Table S7- List of the chronic myeloid leukemia pathway genes. Table S8- List of the metabolism of xenobiotics by cytochrome P450 pathway genes. Table S9- List of all differentially expressed genes  Click here for file

Genes (11): AGTR1 AGT CMA1 NLN MME ANPEP CPA3 THOP1 ACE MAS1 LNPEP
Column: 1471-2369-11-23-S1.DOC-1-Gene

Genes (78): CAMK2A FZD5 PRKX RAC2 RAC1 FOSL1 WNT4 PRKCA CSNK2A1 SMAD2 PPP2R1A CXXC4 PPARD FZD2 MAPK10 CAMK2D MAPK9 CSNK2B PSEN1 PLCB4 PLCB3 PPP2R2D CREBBP WNT5B AXIN2 MMP7 WNT5A SFRP2 NFATC4 PPP3CB PPP2R1B CAMK2G FZD1 SFRP4 CTNNB1 CTBP2 PPP3CC SENP2 CTBP1 PPP2R2C BTRC WNT11 RUVBL1 PRICKLE1 WNT2B CACYBP PPP3CA CHD8 CAMK2B WNT7A SFRP1 PLCB1 WNT2 DVL1 CCND1 PRKCB PPP2CB PPP2R2B PPP3R1 ROCK1 FZD4 AXIN1 RBX1 MYC WNT16 MAPK8 ROCK2 CSNK1E CSNK1A1 PPP3R2 SMAD3 SIAH1 GSK3B WIF1 JUN SMAD4 APC PRKACB
Column: 1471-2369-11-23-S1.DOC-2-Gene

Genes (23): TXNDC12 MGST1 GSTK1 GSTM5 ANPEP GPX2 GSTT1 OPLAH GSR GSTM2 GSTM4 GSTM3 GCLC GSS GGT7 GSTT2 GSTA3 GPX6 GSTO1 GPX4 GPX3 GSTO2 GSTM1
Column: 1471-2369-11-23-S1.DOC-3-Gene

Genes (12): GTF2B GTF2I GTF2H4 TAF6 GTF2A1 TAF9 TAF2 GTF2H3 TAF11 TBP GTF2IRD1 GTF2F2
Column: 1471-2369-11-23-S1.DOC-4-Gene

Paper: PMC2936873
